Gene lists read by software from the paper's tables and supplementary files (Rummagene). Names were converted to human gene symbols, whatever the organism studied; row order is not kept.

Genes (9): ACACB, DCN, F13A1, FRMD3, MYH11, NRXN1, PARP8, RYR2, VWF
Column: v1.xml-Table_3-Marker_gene

Paper: PMC12767237
